Paper: PMC8924940
Source: Rummagene, which extracts columns of genes from supplementary tables. Genes are given as human symbols even where the study used another organism, and not in the table's order.

Column: v1.xml-Table_3-Gene
Genes (55): MN1 PBX1 SMARCA4 PIGN DLL3 SMARCB1 FRAS1 FOXP1 GATA4 GATA6 HDAC8 B3GAT3 COX7B KMT2D EP300 PORCN SPECC1L SMARCE1 STAG2 SMC1A STRA6 NIPBL ARID1B FOXP4 ZFPM2 POGZ SLIT3 RLIM MYOD1 FGFRL1 FBN1 CHD7 WT1 EFEMP2 RARB FREM2 DPF2 MYRF EFNB1 CHRNG LRP2 SIN3A BRCA2 KDM3B ALG12 RAD21 SLC2A10 LTBP4 ABL1 COL3A1 HCCS FREM1 GPC3 NR2F2 FGFR2
